Paper: PMC3700899
Source: Rummagene, which extracts columns of genes from supplementary tables. Genes are given as human symbols even where the study used another organism, and not in the table's order.

Column: pone.0068668.nxml--Unnamed_0
Caption: and ΔΔCt=ΔCtExp-ΔCtCon. The sequences of the primers used for the amplifications are shown in **Table 1**  Primer Sequences Used for qPCR AnalysisCTSBCTSDCTSKCTSLβ-ActinGAPDHHRPT1
Genes (6): CDC73, CTSB, CTSD, CTSK, CTSL, GAPDH
